Paper: PMC13772343 (part 3 of 5)
Source: Rummagene, which extracts columns of genes from supplementary tables. Genes are given as human symbols even where the study used another organism, and not in the table's order.

Column: 13059_2026_4247_MOESM2_ESM.xlsx-Table_S14-Table_S14_Candidate_genes_under_recent_positive_selection_in_PTV; 13059_2026_4247_MOESM2_ESM.xlsx-Table_S68-Table_S68_Candidate_genes_under_recent_positive_selection_in_PTV_that_overlap_with_previous_studies
Genes (1024): SEMA6D, NBEA, PTPRM, SLC4A7, GRIK4, FLT4, SVEP1, BAALC, KCTD1, CDH12, ELMO1, PTGES, RIPOR2, PHLPP1, ALKAL1, MAP3K9, ELMOD1, FAM89A, NEBL, VCAN, HECW1, SNX29, CDH8, UBE2E2, SGCD, ANKLE2, RNGTT, GATA4, FARP1, TMEM273, GRID2, GRIP1, HS6ST3, CTIF, LMX1A, TCERG1L, CTNNA3, DOCK8, SKAP1, SUN5, TGFBR3, SLC5A12, KIF9, GHRHR, ZNF268, HRH1, HIVEP3, RPTOR, MTUS2, HACE1, FAT1, VWC2L, CDH7, THAP12, KANSL1, RBFOX1, TLR3, DBF4B, PMM2, CR1, RYR3, HCN1, PDZK1, CCDC14, LANCL2, PAXIP1, PTPRK, MED27, PDZRN4, CELF4, DNM3, KCNH8, ANO3, IQCM, IDO2, GALNT13, GNG4, SNPH, CKAP2L, NEDD1, CNOT3, GRHL1, THOP1, GRIK2, PLPPR5, DNER, PHF21B, PLCB1, KCNQ2, LDLRAD4, TTC29, SH3PXD2B, STARD9, GAS6, KMO, FGD5, RRM1, RAB21, COMMD10, MLPH, SRGAP3, DUSP29, ANKRD10, TMEM132C, NEK1, MSRA, ADCY3, FBXO4, ESYT2, LRRTM4, UBE2E3, PIAS4, RNF150, CACNA1G, TSNARE1, CHST15, TBX15, NIPAL4, SUGT1, TPD52, ATP8A1, PDE11A, IFT43, CNTN1, ASCC3, ANK3, PRKAR1A, SPTSSA, AFAP1L2, KCNJ6, PEX5L, PACRG, BCR, SHISA9, BASP1, USP47, POLR3E, NWD2, BEND7, FASTKD2, NXPH1, PRKCB, OR2AJ1, ZNF667, FGF14, YTHDF1, SCCPDH, PTDSS1, PTP4A1, MIER2, FBP2, PTPRE, FOXP1, CACNB4, HRG, CCSER1, ZFC3H1, RPS6KA2, CERS6, GLI3, ASAP2, ATP13A4, TEP1, KIAA0232, ABAT, RHBDL2, ARNT2, TENM4, FAM47E-STBD1, ULK4, ENTREP2, IGSF11, PCCA, HSPA4L, PTCD3, TMX3, DHX35, GPC5, SCUBE2, GPR157, HPS4, CMBL, TMEM268, ZNF544, CCDC102A, FGF12, ODAD2, USP36, TMEM163, C5AR1, STX8, OAF, SLC5A8, TMIGD2, DEFB126, RBFOX3, LRRC8B, TMEM26, FYTTD1, SPRED2, IL17REL, PALM2AKAP2, TBXAS1, ADAMTS7, FERRY3, ATP8B1, MYO10, RIC3, CNST, CDH13, GRK7, SYNE1, SCTR, SAMSN1, ARHGAP26, ARHGAP44, GRIN2A, METTL8, TMEM260, BLK, TEX22, ADGRG6, PPP2R5C, ADGRE3, PTPRG, MTA3, SAXO6, GLB1L3, SNX24, TTC34, GRAMD2B, NCKAP5, NEURL1B, MS4A5, LUC7L3, LRRC4B, LSAMP, DSCAM, PCSK6, CFAP52, KIRREL3, DPF3, SPAG17, ABCG8, MYO7A, TXNRD1, MACROD2, NOS1AP, CADM2, CDC123, GOLGA5, TXNDC2, EYS, TENM3, TOX, CELF2, OC90, CCDC102B, BRF1, AFMID, CCDC50, TTC39C, ECE1, OR5C1, MALL, PRKN, DENND2C, SH3PXD2A, KLRG2, LGALS8, TP73, NSMCE2, FLACC1, XKR6, ZNF727, GPC6, SH3D19, KYAT3, GPR137C, RIT2, TRIM2, SLCO2A1, KCNQ5, MLKL, RAD51B, PTGIS, PPFIBP2, LTA4H, MAGI2, FMNL2, NBAS, BAAT, ANO5, SCLT1, CASQ2, CCDC92B, TMEM179, PADI1, FRMPD2, MAGI1, VWA3B, PKNOX2, UHRF1, CLMP, PDCL3, CADPS, ZNF77, TMEM132D, SUGCT, SUMF1, RNF213, KIF6, ITGA9, TNS4, FOXN3, ADAMTS12, MYLK4, BCAS3, EIF4G3, ZNF611, SLC2A13, FAM171A1, EHF, DOK6, B4GALNT3, HDAC9, KSR2, NID1, ZNF484, SLC45A2, ARMC9, VIT, ZNF423, BMPR1B, DIP2A, NLRP13, EFCAB13, IL21R, PATJ, MYH14, KHDRBS2, RELCH, NEDD4L, GBA3, CABCOCO1, OR1K1, KATNIP, SETMAR, TSPAN5, HLF, PSMA8, GUCY2D, LRIG1, ING5, CLASP1, SORBS2, ANTXR2, TMPRSS2, COL28A1, RELB, GLI2, SEC14L5, PDE4B, LRRC38, PXDNL, QTRT2, SLC6A6, CARD11, SLC10A7, SLC6A1, NSUN6, GGACT, MAB21L3, WDR59, CTSV, DOCK1, RPS15A, GALNT10, USH2A, GNA14, C5AR2, JAK1, SGPP2, MYOM1, ZNF26, IL16, MYO3A, AKAP6, NEK5, RDX, ST3GAL3, SPMIP2, NFIB, TMEM182, PDE5A, TMED3, RUFY3, CA8, B3GLCT, ACTA2, DCPH1, FAT3, CDCA7L, CPNE4, APBB1IP, PSD3, SNX10, MBD3, MKI67, MTHFD1L, OR52K1, DPP10, LHFPL3, CUL3, FA2H, ZFP2, LRSAM1, KLK2, ACTR3C, PKP2, ST6GAL2, NALF1, C12orf56, SNTB2, ZFYVE28, PITHD1, NUP54, C8orf34, PLAGL1, VSIG8, MCHR2, CFAP221, ZFAND4, TSPEAR, VWA5B1, PHC1, GAS7, KCNIP4, RHOJ, TSHZ2, AJAP1, SLC16A12, ELAC2, WHR1, TMX1, LEPR, GDA, TEC, ZNF385B, KLF17, ZFYVE9, PRDM5, GALNT18, PTBP3, MARCHF6, NCOA3, GNAL, RNF130, CENPP, PLA2G2F, TNRC6C, FUT9, TRMT9B, HAVCR2, SLC35F4, MCCC1, ZBTB49, GRIK1, MYO7B, SHOC1, VPS8, CADPS2, PADI3, COQ9, AVEN, HDAC5, PAWR, KIAA1328, UTRN, LRP6, NMNAT2, MALRD1, GLYATL1, TMEM44, GALNT11, KANK1, ACO1, SRFBP1, ALX4, LIPC, NDUFAF2, CEP63, BDH1, P3H2, TMCO5A, LIMCH1, FARS2, DPP9, TRPM3, TBCE, LRRK1, CFAP157, ZMYND15, RHOF, KCTD3, MMP25, CLGN, TCF7L2, GC, NLRC5, SLC26A3, CALHM3, COL14A1, TLCD2, POGLUT2, GET4, FAM149A, LMCD1, CDH4, CCDC25, EVC2, TMEM239, FAM78B, GULP1, WIPF3, UBXN7, GGTA1, ANKS1B, KIAA1549L, CNOT4, PASK, WDR53, ACAP2, VPREB1, MB21D2, GMDS, ACSL5, TCAF1, PRDM11, ATP9A, EPB41, POLR3C, FSIP1, CD8B, NRG1, ADGRG1, PRICKLE1, GRIA1, THSD7A, SEPHS1, MCC, ITPR1, GALNT17, CEP85L, TTLL11, ABI3BP, DHX57, RNF144A, MS4A2, OR14A2, UST, AGPS, ZNF862, STAM2, GCNT7, ADAMTS18, PCOLCE2, CDK19, DENND2D, DENND2B, USP45, CNTNAP5, OPA1, GRHL2, COG6, GLDC, DNAH9, PLEKHH2, RHOA, HMCN2, INO80, ARSI, PAH, SLC39A11, EPHB2, XPO4, NXNL2, HSPA1B, AP2A2, TMPRSS15, CRIM1, TLE6, STRN, AGBL4, TEK, KIAA1217, ATG4B, MTG2, VSTM4, MYO5B, CATSPERE, GABRA5, ABCB1, ITPA, ANKRD55, ADGRD1, PLAC8L1, KIF19, CHN1, ALK, LMOD3, ABLIM2, CHD5, ZNF407, CELF5, VPS13C, FBXL14, PNLDC1, RNF103-CHMP3, NRXN3, RAP1GAP2, BIRC3, NPHS1, KIF16B, PDSS2, INPP4B, ST6GALNAC3, STARD13, IQCN, IL7, DPT, C6, FER, ETV6, XKR4, LTBP1, CHODL, ZFPM2, PTPRD, PAQR3, NAV2, CPLX1, GRIN3A, PAX7, MOB3B, TCERG1, CERS4, SLC24A3, AKT3, CNTN3, KCNAB1, GREM2, GABRG3, ANO2, TMEM65, PAG1, COQ8A, TUBG1, USP48, PRKG1, SPHKAP, PALM3, CNTNAP2, BPIFB2, ZW10, NCAM2, CTNND2, ATP8A2, SLC35F3, ATG5, ADAMTSL1, COL1A2, IL33, NTM, SYN3, SORCS2, MGMT, CTR9, ATP5F1C, SLC12A3, POLE4, ARMH4, MDN1, PKD2, ERBB4, DPP6, PPP2R2B, SOX5, COL11A1, GMPS, ZSCAN22, RSAD2, NOL10, CCT6B, PCDH15, GSG1L, SLC22A1, ATP9B, MRPL44, SLFN14, ECI2, SGCG, RBM47, SAMD12, COBL, SLC25A26, DDX1, TRAPPC9, OSBPL3, PDGFD, MAB21L4, FAM216B, CRACDL, CSGALNACT1, RAP1GDS1, UBAC2, SH3RF3, PLGRKT, UNC45B, UVRAG, ITPRIPL2, RASGRF1, SIDT1, RUNX1, BEND6, NACC2, PIEZO2, B3GAT1, KCNH5, IPO5, SYNE3, CLASRP, CSRNP3, NTAQ1, CTCFL, MROH5, FHIT, ABCC1, TEAD4, TLK1, PLEC, VPS37C, RALYL, GSN, RFC3, PRDM2, HTT, AMZ1, MCM10, TJP1, PLCB4, GXYLT2, DTNBP1, HDGFL2, NLGN1, FAM53A, VWF, EPHA6, SPON1, UMODL1, PARD6G, NELL1, ZNF469, GNG2, FNDC3A, CAMK1D, PPEF2, RNF115, LVRN, GRAMD1B, INPP5D, EFNA5, CCDC85C, ITGA8, RGS7, RAMP2, CPNE9, PRTG, OCA2, DLG1, MYT1, POU6F2, MIPEP, SVIL, SLC6A9, PHACTR3, NPAS3, LARGE1, TMPRSS11A, MYO1E, TSPAN18, SRL, MDGA2, CANT1, LUZP2, PLS1, MRNIP, TNR, MYO16, RNF20, SYT1, SUSD1, DCDC2, AUTS2, CDH10, LRRFIP1, NDST4, CCR6, EGLN1, ADGRB3, CLECL1, ENOX1, CPXM2, SGCZ, ALDH5A1, PDZD2, KCMF1, SLCO1A2, DPH5, MMAA, EXOC2, LRP2, TMEM62, MTR, ARHGEF10, NPC1, QTGAL, TRPM1, RYR2, CDH19, C14orf132, RPA1, ATP6V0A4, TSKS, ZNF497, UGT3A2, EBF4, COL4A1, LHX8, PCDH7, EIF4B, B4GALT5, CSMD1, RSRP1, OTOGL, SLC33A1, LRBA, CTTNBP2NL, MISO1, BORCS5, NALCN, ADGRA3, TMEM117, DCDC1, TUBGCP4, TNFRSF1B, CEP72, PARD3, GRM7, SAE1, PLEKHA5, VGLL4, TMTC2, PPM1H, PPP1R16B, RBM44, ARHGAP31, UXS1, PPP2R2C, WWOX, THRB, DCC, EXOC6B, LINGO2, CYP4F8, KALRN, NCALD, UBR3, LRP1B, TMEM101, CENPW, DNAH12, GFRAL, ANXA3, CACNG5, TADA2B, BCL7A, AGMO, EEPD1, TCAF2, BMERB1, TADA1, TRDN, COL6A5, AP3B1, FAM178B, MEIOC, CYB5A, CFAP54, MITF, CARMIL1, CACNA2D3, PI4KA, RFTN1, IFT57, STK32B, BTAF1, CNTN4, OPCML, MSR1, HADHA, SNX13, DIPK1A, PRDM16, IL1R1, TBC1D22A, MAN1C1, ERICH1, BDP1, LPAR3, DCUN1D2, ERC2, MEIS1, TMCO4, FBN2, CNTN5, VIPR2, POLR2C, ANKRD33B, IL22RA2, CALN1, FBXW11, ASTN2, CAMK2D, PDE10A, NUFIP1, MKX, NAALADL2, AGTRAP, NMT2, NGEF, CAB39, DPY19L2, GALNTL6, A1CF, ZZEF1, HMCN1, DCLK3, GPR39, CERKL, AKAP19, NEB, PLAC9, SULT1C3, ERVV-1, LRRC31, RCAN2, JAZF1, PRKCH, ARHGEF3, KYNU, NRXN1, DLGAP2, FKBP5, ADAMTS17, MROH8, SCOC, RIN3, LYPD6B, ZNF562, SOSTDC1, KCNK9, MOG, MX1, ACSS3, CHST11, FGF23, PTPRN2, NRP1, CTSG, CNTN6, SUCLA2, TRABD2B, ABCA13, SNTG2, TAFA5, GPRIN3, SIPA1L3, STXBP5L, IBTK, SEMA5A, NEDD4, ILF3, CD2, STPG2, DLEU7, LARP4B, CACNB2, FHOD3, CYS1, LPP, IL17RA, CDC14A, ABCC4, DYM, ZNF10, TAOK3, SMYD3, L3MBTL4, SLC25A24, ZSCAN1, PRB1, KNDC1, TMEM50A, TRPM8, ADAM23, STXBP1, CFAP46, FRMD4A, TNIK, SLC44A5, SEMA4F, CACNA1A, SLC41A3

Column: 13059_2026_4247_MOESM2_ESM.xlsx-Table_S15-Table_S15_Candidate_genes_under_recent_positive_selection_in_PT; 13059_2026_4247_MOESM2_ESM.xlsx-Table_S69-Table_S69_Candidate_genes_under_recent_positive_selection_in_PT_that_overlap_with_previous_studies
Genes (1810): PCNT, FAM162A, NHLH2, OPRL1, SNCA, CRACR2A, PCNX1, SLC2A13, PEPD, SPACA7, DEAF1, SRP19, USP19, MARCHF10, PRUNE2, ZNF839, ATE1, MOCS1, ATP6V0A4, CHUK, VPS54, UCP2, GRB14, RHNO1, NCOA1, NAV2, PI4KB, PPP2R5C, RGS12, RANBP9, WDR27, SLC47A2, DEF8, GABRB1, LHFPL2, TARBP2, SELENOP, ARV1, MARK3, GHR, PALLD, CYTH3, ANO4, PER2, TRAFD1, HRH1, POFUT2, MALL, POC1A, MADD, RIC3, ZBP1, KCMF1, MARF1, SSH1, AMBRA1, RABGEF1, SLC25A4, KCNIP4, MAP7, PDZRN4, PTPN9, SH3TC2, GRK5, APOC1, FERRY3, TMEM132C, OCA2, IP6K2, EXT1, STAP1, QTMAN, CD109, PTPRE, PRR14L, CCNB1IP1, WDR4, ZNF219, PXK, CPAMD8, NUMB, TCIRG1, TCTN1, ADAMTS12, TMED1, FAT3, SBNO1, DARS2, PCSK2, INTS2, ESR2, SP1, SLC13A3, QARS1, KLHL29, NEBL, USP32, OR2L13, TBC1D20, WDR72, DHDDS, ATF3, ATXN1, PSD4, DAPK1, MAN1C1, EEA1, LINGO2, TEKT3, NLRP14, FREM3, STIM2, KCTD8, ATP9B, TLL1, SUFU, RBCK1, SLC9A9, DOK6, MVB12A, NDUFS4, LRCOL1, XAF1, GOLM2, NLRC3, SYN2, EFCAB5, C7, PHLDB3, ANKRD36C, ARHGAP26, MYO19, ZHX3, RHPN2, YJU2, CCDC32, UNC5A, IL10RB, SDK1, FXR2, PLA2R1, IRF4, SASH1, CIMAP1D, HIRIP3, PPP1R12B, ZSCAN4, DYNC2I1, CATSPER1, TAFA5, IDO2, CARMIL1, ARHGAP22, OXCT1, FCHSD1, TGM3, LMOD3, PLA2G1B, RYR1, ANO3, WNT5A, GCH1, UBE2Q2, OSBPL11, PAX5, LHFPL6, KIAA1217, GAK, STOX1, FEZ1, PTPRD, GRB10, SMC1B, SPRED3, SRL, TPH1, APP, PARG, UBR2, C19orf38, PPP3CB, RAD9B, F2R, SFT2D1, TXNDC16, POGLUT2, TMIGD2, COL13A1, AAMP, STYXL1, CAMK2G, TRIM55, CDIN1, RCAN1, RYR2, SLC2A14, RASEF, CPAP, TGFBR3, CDH18, COL16A1, ASB13, PUS1, ASTN2, ASNSD1, AUTS2, ANKRD13A, HMGN2, COLEC11, RSRP1, SIM2, SCRG1, BEND6, CELF3, SOS1, NWD2, CCDC171, MRTFA, NPAS3, ZXDC, PVALEF, ADARB2, FOXP1, CSGALNACT2, ATXN2, ASCC3, RBL2, CRB1, OR8K1, FBXO15, ZFYVE28, DRAM1, NELFA, DLG5, ADGRL3, ZBBX, LINGO1, CACNA2D3, EFCAB11, RPL21, ZNF490, AK7, TMTC1, MERTK, RREB1, ZDHHC17, HEBP2, GRAMD2A, CES5A, TRPM8, FNBP1, FRMD1, DDX46, A2ML1, CADPS, PDE1A, SINHCAF, NEXN, AKAP19, SEC24B, ASXL2, NSUN6, STK3, MAPKAP1, CDC42BPA, HDAC2, ARHGAP42, RBMS1, MAGEL2, SOD2, IQSEC1, EHD4, MALRD1, PIK3C2G, ZNF83, SMAD2, GCSAML, TSHZ2, ZEB1, FSIP2, FSIP1, CIDEA, CCDC149, TGFB2, MCM3AP, SH3D19, RAD54L2, COL14A1, TPD52L1, FRMD4B, CYTH1, DAD1, TSPAN11, MEMO1, ZNF554, SPTBN2, PPARGC1B, EML1, ME3, RUFY4, HS6ST3, APLF, TAF1B, ZBTB16, DCHS2, DOCK3, ITSN1, ALDH2, NBEA, KPNA5, HELQ, NPAS1, PNOC, NTSR1, CACNA1C, RERG, ETS2, DPP10, MYOM2, HIP1, SYTL3, VPREB1, CFAP77, PLAAT1, TMEM131, NAV3, CDH12, LRIG3, U2AF2, SLC2A5, CRY2, CNTN3, PPHLN1, ATP1A2, MYO5B, SLC2A10, ANKRD55, HPSE2, MICU2, HIPK2, RBFOX3, NXPE1, ZNF544, C10orf90, CCDC30, MYO1D, TMEM161B, SCAMP5, BIRC2, CCAR1, PTPN14, CYP24A1, SVOP, FAM177A1, PTPN2, PEBP4, CTNNA2, DGKZ, GTF2IRD1, ARID1B, RSPO2, E2F6, ADAMTS5, KLHL12, ITGBL1, TNFSF11, FAM114A1, GLIS3, EFNA5, GATC, HSPA4, DPH6, BAZ1A, ATF1, ALDH8A1, PIGT, MOV10L1, TCF20, SV2C, SAV1, ARSJ, CSAD, OGFOD3, XXYLT1, LAMA5, RBM4B, MYH14, DAAM1, MAP9, UPP1, CCS, PI4KA, FOXP2, HS3ST4, DNM3, KCNT1, MS4A2, CHST9, RNASE4, ANKRD11, MCCC1, LGALS8, RNF138, HACD4, PTK7, WDR62, PALD1, PKIB, DGKG, STARD6, APBB2, TENT2, CDON, SLC71A2, MYH3, BTRC, BMERB1, ARHGEF40, ALDOB, CRYBG1, QDPR, AFF3, PIGG, SPATA6, COG2, NAALADL2, PCBP2, CCDC146, ERICH6, CROCC, CXCL16, FOXJ3, ZKSCAN8, NME7, HS2ST1, COL23A1, ACOT4, RFX3, MCC, IL34, SNX2, AGPS, FMN1, SORBS1, ABTB2, DENND2C, ST6GAL2, EIF4B, PTPN11, EFCAB6, CTNND2, SORBS2, FGD4, TMCO4, PDE5A, THAP2, PKIG, RIT2, FAM78B, CAPZA1, FMNL1, HACD2, SYNE1, DNAAF5, ZC3H11D, JADE1, SNCAIP, SF3B3, IL4I1, TIMM21, TTC39B, KANK1, IFNAR2, CCNY, MACROD2, ST7L, PDE4D, GK5, ZHX2, RAPGEF6, LUZP2, TYW5, RMND5B, RNF32, MTNAP1, GABBR2, ANKS1B, FGGY, HEG1, TMA16, FBLN7, CACNA1E, SNW1, ABR, ABCA1, TICRR, AHNAK2, NR4A1, ERI3, GRM7, CSMD2, KCNJ16, CYB5R4, ANKIB1, DBF4, SLC4A10, DPT, NELL1, MB21D2, TRPM1, OSTF1, CRPPA, RBM19, USP24, FAM171B, TRAPPC9, BBS9, CDKL3, ERC1, TTBK2, ATF7IP, ANXA10, KY, PHF21B, GOLGA4, MIDEAS, ST8SIA2, PARD6B, TNKS, COL25A1, ANXA13, CNTNAP4, TINAG, SYCE3, CERS3, ARHGAP28, SCN2A, SCAF11, GRAMD4, NUDCD3, GPC5, FIBCD1, CEP72, SRRM2, SLC2A9, ANK3, TBXAS1, SLC6A6, HNRNPM, PDE10A, KCNMA1, DNAL1, OLFML1, ATF7-NPFF, CHN2, MED15, CLASP2, ANKS1A, RPS6KA5, TIAM2, ZNF566, SLC9A2, TGM2, LRSAM1, TPRA1, TIMM23, MYO15A, BSN, UGP2, C1orf21, SYNE2, CRAMP1, ITGA8, TAF4B, HP1BP3, MCTP1, LRPPRC, LACTB, PRKG1, BAZ2B, ARPC5, C9orf40, GATA4, KLC4, TBC1D1, CEP85L, EGF, NSG2, ADGB, HK1, GALNT16, PCDH7, TYRO3, SF3B2, DCC, NUP43, ZNRF1, ADAM28, TRPV4, ALG12, POU6F2, CFAP54, USP7, TMEM132B, MLLT3, AKR1C2, STXBP4, POLR1D, TTLL11, WDR43, TCF4, NFIX, KLHDC1, TLE1, CDK12, PCSK6, GYS1, AKAP13, MCPH1, ANKS3, FYN, RIPK2, NOL11, GTPBP1, PLEKHA7, ALKBH1, ZNF552, UNC5D, ALOX5, LRRC38, PCDHA9, TADA2B, CLECL1, HVCN1, FNIP1, SALL3, CNTN6, GPX6, AXDND1, SEC14L1, MND1, CPA6, BRAP, GORASP2, CSMD1, KIF13A, POFUT3, NCKAP5L, OBSCN, SOX6, SLC30A8, SAP30BP, DENND1A, SLC7A13, EXOC4, TAF5, GBE1, NRXN1, SLC7A2, TRPC6, HELZ, FBXW8, HTR7, RABGGTA, ARMC2, PRMT2, XPO5, XKR4, PINX1, BCAR1, HTR2A, RAB35, MOB1B, TMT1A, CRTC3, DOCK9, EVA1C, FBLN1, PRDM16, ASIC2, CORO2A, PRICKLE1, ANKFN1, RACGAP1, SCMH1, CALR3, TAF9, ADAM12, TGIF1, LRRK1, CDIPT, ALMS1, BPTF, UBXN7, MPZL1, NIPAL3, ZNF605, DEPDC5, CELF4, EPB41, WSCD1, PRX, SPMIP7, RIN3, HIC1, ANTXR1, LRRC28, DGKD, CCDC57, SLC1A1, AGBL2, PLXDC2, DLG2, PLIN4, SORCS1, DEMA1, TNRC6B, NIPBL, PAPLN, CLK3, HDAC9, FARP1, NKAIN3, MRAP, YY1, DNAJC30, RNF10, ATF7, KNTC1, ATOSA, LRRC69, INHBB, DBF4B, RIPOR3, SLF2, BMPR1B, BRD1, TBC1D22A, ULBP3, SNTB2, LRRTM4, CLVS1, PPARGC1A, FRMD4A, HIPK3, NFIB, RIN2, WDPCP, GRM4, PAFAH1B3, ARL10, PKD1L2, PTGER3, PDS5A, CSGALNACT1, PEBP1, RALYL, RIMBP2, NEDD4L, ARHGEF28, CYP39A1, CNNM2, TRIOBP, SERGEF, MAPRE2, AGMO, ATXN7, TSC2, BAG1, GULP1, HK3, AREL1, PHF1, ADARB1, AIDA, PSMC5, NR1H3, INTS1, ANTXR2, VAV1, STXBP3, ZFPM2, SIDT1, S100Z, TMC2, OGDH, TMEM229B, AGT, GFPT1, MRPL11, FSD1L, ABCC10, PSMA8, NTN1, LDB2, SMYD3, NTRK3, NCKAP5, GABRB3, ZBED4, PXDN, EEPD1, SPTBN4, MRTFB, GATA2, CRCP, CRACDL, ZSCAN12, GRIP1, CNTNAP2, EDARADD, CIPC, TANGO2, SERINC1, AFM, RBM14-RBM4, GRM5, SLC24A3, C5orf63, CCDC175, PUM2, FOCAD, SNX24, ANKRD17, FAT4, ANKRD27, ZNF143, EHBP1, RHBDL2, FAM227A, LRRIQ3, MTSS1, KAZN, THSD4, GNAQ, GGTA1, CNTNAP5, ZZZ3, HERC1, IGFBP3, DGKB, ACSL6, EEF1AKMT4-ECE2, SPEN, PRKCE, SBF1, PLCG1, ARNT2, YWHAH, SMARCC1, KCNK13, BRINP1, TRRAP, USP49, SDHA, CPNE5, EGFLAM, CUEDC1, ITPR1, GINS4, MTA3, DSEL, USP37, MAPK4, LPAR3, THAP4, TPST1, IGF2R, EVI5, ZSCAN23, GDAP1, IL31RA, ACYP2, QNG1, GIMAP8, ANXA7, SPEF2, VEZF1, LIMS1, N4BP2L1, TCF25, DMRT1, TBCD, ADAMTS1, CHD2, RPS6KA1, MBTPS1, PTCH2, MMP11, BMPR1A, BASP1, FAM135B, TRNT1, BMPR2, MEOX2, CABIN1, TENM3, PAK2, MED8, SCARB1, BSDC1, PNPLA7, PRKN, DLC1, KLHL24, ADD3, GPC6, AP3B1, CLIP1, SIRAL1, DZIP3, TRPM3, WAC, FRK, ADK, KMT2C, H2BC12, BBS12, ETV1, RBM46, NYAP2, PDE4A, DERA, CLEC10A, NRG3, MOXD1, IL2RB, TTC6, ARMH4, PKP2, ZDHHC14, SPINT1, COQ5, COL8A1, TBC1D4, FILIP1, CYP46A1, SH3PXD2B, CDK19, TTC22, GREB1L, ZBTB8A, PCYT1A, TSHR, IQCM, GALNT13, LDB3, KATNIP, CPSF7, DYRK3, DNAJB4, KSR2, INPP5B, RSRC1, FGF12, PPA1, KIAA1614, SLC1A2, DAB1, UGGT2, A2M, MTIF3, SMG6, SGK1, SENP6, MCM3, HDAC3, CALCOCO2, SDHAF3, UTP6, KIAA1549L, ATXN2L, LMBR1, PPP2R2C, OTUD4, SPTLC2, PPCDC, IRAK4, SLC36A1, PXDNL, CHSY3, CNBD1, PADI4, SLC23A2, DNAH9, HAUS6, PLEKHG3, TADA1, CDH22, RYK, NSUN2, TG, NIPA1, FSCN1, DNAH8, AARS2, CSNK1A1, GALNT2, XPO1, GXYLT1, DYM, STARD9, IL1RN, SCNN1G, PXMP2, ZNF791, PARVB, KBTBD11, GPN3, LCOR, ST8SIA6, LOX, SLC12A8, DDHD1, CDH2, ZNF215, MYO3B, RBM4, MAP4K3, DIP2C, KIF18B, IP6K1, MEIKIN, HDGFL3, MMAB, POLE4, EXOC6B, ZFP82, CCDC117, PCSK7, HNRNPLL, DLGAP1, PNPLA1, SSBP2, MAL, NPAS4, VRK2, BICRA, LALBA, CREBBP, DFFB, DLL3, TRIM38, PTPRR, KCNQ2, NTM, FBXO25, YARS1, DPY30, SLC16A10, MXD1, DOT1L, CEP128, ZNF792, OPA3, LYPD6B, LDHC, OTOA, TRIM64C, CDS2, ROBO2, GNA12, POLH, XCR1, FAM149A, RUNX1, DPP4, MDN1, NPNT, CEP43, SBF2, ACTL8, TIAM1, RASGEF1A, CACNB2, WNT10A, ZC3H6, ZNF709, CALD1, DEFB126, EML6, SCN3B, RAB2A, PLCL2, TMEM253, TRABD2A, TUBA1C, GRAMD1B, UGT3A2, SLC9A3, SDK2, ZNF780A, IMMP2L, NEURL1B, PRKAR2A, GALNT17, RAP2A, PRND, TTLL6, DOCK4, PRKAR1A, RALGDS, PDZD2, CCND3, TJP1, SDCCAG8, LRBA, CORO1C, LRMDA, ELAVL2, DUSP11, KPNA7, CDH10, TRAPPC10, SLC25A13, NOCT, GFRA2, GIMAP2, ARID2, PADI2, AGGF1, PCDH15, MCF2L, OTUD7A, AKTIP, DPYD, AGPAT4, C8orf34, HDDC2, SUMO1, RPH3A, POU2F1, RPS6KA2, PLD5, SNX14, FHOD3, D2HGDH, SPATA1, UQCRB, KIAA1328, CACNA2D4, C9orf57, RNF212B, BTBD10, SLC26A4, BCKDHB, ZNF26, MIER1, LNX2, CRIM1, ZNF766, C20orf96, EXD1, TMEM132E, MSI2, ZNF862, MAN1A2, GLIS1, PDE8B, TRIB2, ESRRB, ABCC4, DAO, TEX264, COPA, PCDHGA8, PBX3, TTC17, GSG1L, GRP, ANGEL1, ZNF318, AP1S3, VPS13D, LRP1B, GUCY1A2, HOMER2, TOP3B, PNLIPRP3, DIP2B, GLI3, VANGL1, SLC35F3, SLX9, ACACA, STX1B, PPIE, PCSK5, ASB7, ARSB, MAGI2, FMN2, PLCE1, INPP5D, TTF2, ZNF148, RNF169, ME1, RILPL2, RBM18, PPP1R9A, MRPS28, VPS13B, CSTPP1, NPHS1, HIVEP2, YPEL2, HECTD4, HNRNPC, SECISBP2, PIK3IP1, TMEM108, SUCO, BSX, ABHD8, ERC2, KYAT3, APOBEC3F, CNST, RXYLT1, SLIT3, ZCCHC17, SNTG2, DLL4, KIF25, C19orf44, SMARCA2, PPP3CA, FAM169A, XDH, RNF157, PARD3, OTOGL, TMEM178B, CAMK1D, FKBP6, RBFOX1, ARB2A, C2CD3, SIRPB2, UBE3B, MT1F, TCAF2, IRF2, CD274, TEAD4, GAD2, RMND1, NTAQ1, ARCN1, ARHGEF26, SLC9B1, TMEM135, TTLL9, DOCK2, SLC41A2, CNTN5, LAMB2, STOX2, ARFGEF3, ARIH2, UXS1, TNNI3, RIPOR2, TACC1, EDC3, NUAK1, PAK1IP1, TRPV3, ARID3A, PAX3, CFTR, KLF17, SPATA21, VPS13C, NIN, SAE1, TNS3, MARVELD1, BATF3, STK32A, ABCG8, FNDC3B, ABCA7, SCAPER, CHLSN, SANBR, GPATCH2, EVX1, FGF9, DNAH14, DEPTOR, ZMYND8, TRIM44, ZNF536, GLB1, ZCCHC24, ZNF804B, CYP20A1, SIPA1L3, CELF2, MACF1, CACNA2D1, CNTN4, KLHL1, MEGF11, NUP214, ST18, GABRA2, CAGE1, ADAR, ITPRIPL1, SKOR2, CDK5RAP2, NKAIN1, DNER, LGALSL, PTPRN2, MSMB, TP53, KISS1, PRTFDC1, USP3, TMEM163, NALF1, CHCHD6, ITSN2, ANKRD54, SLC39A11, DPF1, CBY1, XPO6, ERICH6B, SIMC1, MAML3, PALS1, TTC39C, KCNB2, CRADD, TEX22, SLC7A11, RAF1, MRGPRX4, PRMT8, HEXB, SRGAP3, CPM, MPHOSPH9, EPB41L2, PIK3R1, TEP1, CACNB1, TENM4, EBF1, ZNF606, DOK5, SRARP, TSKU, ELAPOR2, LRRC4C, NFATC2IP, B4GALT5, SCN7A, PNISR, LPA, PIAS2, EYS, ADCY3, SLC35F4, DAG1, RICTOR, CD6, LRCH3, BNC2, LINS1, PREPL, CFAP299, ZNF614, PPP1CC, PLPP4, FAM131C, PHACTR3, AFDN, DIP2A, PIP4K2A, HTR1E, TTC28, FRMD5, VWCE, ID2, MYO1E, POMT2, NEK7, KIAA1191, GPR63, RNF183, ALK, AGBL4, CHN1, COL9A1, TTLL5, RAPGEF2, MGAT5B, RYR3, LYPD6, TEF, HKDC1, ZNF814, BICC1, LARP4, COL21A1, ENO1, ZFR, ELF1, CNGB1, GOLGA6L22, NRXN3, WWP2, FAM184A, CASS4, GIN1, DOCK1, SPP2, CTTNBP2NL, FUT9, SLC25A17, ZCCHC14, SOX5, SDHAF2, KDM7A, SCP2, PLAAT3, ANKRD12, LIPH, HDHD2, COG5, ZNRF3, WARS1, MFSD11, EFCAB3, GRID1, MESD, SLC52A3, TET1, SPTLC1, OLFM1, VAC14, KCNK2, DNAI7, PSTPIP2, SHANK2, DPYSL5, CD3E, ABLIM1, TANC2, CYFIP2, MED12L, CAMTA1, LY96, CCDC77, EAPP, ASAP3, ZBTB20, SLC44A5, STK35, BCL2, ANXA4, SMURF1, SVIL, STAMBP, RABGAP1L, KBTBD12, ERICH1, YIPF4, DNMT3A, CCDC134, RHOA, USP34, ARID1A, FHIT, DENND11, TSSK1B, USH2A, SPMAP2, SP7, LRRC47, WWOX, NDRG3, CFAP61, CAPN8, XPR1, R3HDM1, SGCZ, SIPA1L1, KLHDC4, EIF2A, AGO2, PCCA, KRCC1, GABRG3, SKI, MAP3K12, PUS7, FAM89A, BCAS3, GRM8, ARHGAP30, STIM1, MIPOL1, SCFD2, HAUS1, SAMD3, PRKD1, SS18, HABP4, GAPVD1, CTNNA3, LYRM1, AKAP6, LAMC1, EXPH5, PFDN1, SLC35D2, TAOK1, LATS1, FAM193A, PPP3CC, SH2D3A, KLHL5, WNK1, INPP5F, ACTR1A, ADAMTS7, TBC1D9, GPR157, ZNF70, NAA16, PMPCA, PKHD1, TNPO1, DNAI2, MR1, IMPG2, CDKAL1, KIF3C, ELMO1, EPN1, RGS6, BMP8B, FAM117B, CCNH, GPNMB, ZNF578, IER3IP1, MASP2, SPG11, CCP110, BUD23, PREP, RHOG, ABCC9, EPHA6, RASSF3, METTL24, C16orf46, DDX60L, MARK2, KIF26B, MAST4, EPB41L5, SETBP1, DCAF1, BHMT, RGSL1, TRIM2, AHDC1, ZNF598, DCPH1, C1GALT1, PTPRJ, SFMBT2, DNAH11, LARGE1, SLC46A3, MAP6, B4GALNT3, TMEM266, OPCML, IRAK2, EIPR1, OPRD1, SEZ6L, AJAP1, KCNMB4, NDFIP2, DSC3, CLIC5, TMTC4, GGACT, SIRT5, WDR12, SMARCA4, RUVBL1, KALRN, TAGAP, CDYL, NCOR2, IL17RD, NRXN2, ANKRD10, SMPD3, GFOD2, ACBD6, KLRG2, TM2D1, ZNHIT1, PRKCZ, CCDC3, TBX1, DYNC1I2, KIAA2012, TNFRSF1B, NADSYN1, AMZ1, BLTP3A, TFB2M, PACSIN2, THSD7B, NUDT9, ESPL1, TFIP11, MPND, WASHC5, FASTKD1, SYNGAP1, CDH13, GPR179, MYO16, PHF14, ARMC9, UST, SLC47A1, MYBPC1, TPK1, BCAS4, PRTG, KRTAP9-7, GLP1R, ARHGAP12, USP4, CAMK2B, TCERG1, P2RY2, PRKAA1, FAF1, MOB3B, TTC9, ZNF407, CYP7B1, DRC5, HSD17B12, GRIA1, NXPH1, FAM184B, CARF, MGAT5, LDLRAD4, DENND5B, ACACB, PHF21A, ATPAF2, PCGF6, KCNN2, GKAP1, PLXNB1, KMT2D, PIEZO2, HEATR5B, EPHX1, CEACAM20, GAB2, INHBE, COL4A2, GALNT14, AK9, GRIK4, ADAMTS20, SLC11A2, EML5, DPP6, NUDC, FREM1, CIDEC, ARVCF, DLGAP2, CEP89, TMEM132D, ZFP41, CENPN, SH3RF3, CPNE4, PATJ, L3MBTL4, GRIK3, KCNK6, PLEKHG1, ACVR1C, HDAC1, RGMA, ATP2A3, KDM1B, DIDO1, SPINT2, LRRC31, TOX, OIT3, COL12A1, ILDR1, C10orf67, ARHGEF7, CAPZB, INHBC, DACH1, ZFHX3, RGS7, TMC1, MARCHF1, DUSP16, NR6A1, GPR137, CNTLN, POR, CADM2, TNRC6C, NISCH, EXD2, GPR180, RP1, THAP3, GATAD2A, RABGAP1, CAP1, SYT1, VPS37B, DMRT3, MRPS23, TMEM41B, SNX25, ADAT2, VGLL4, LIPC, SYT14, UTRN, CALN1, RAPH1, AHCTF1, AFG2A, HRH2, MORN5, TCF7L1, CHL1, TMEFF2, NEK1, STARD3NL, FBN2, CCDC152, RNF13, MTMR12, ZCRB1, TEX2, TBC1D5, DCDC1, CPE, KATNAL2, SNX29, RORA, CFAP70, ST6GALNAC1, NRG1, CFLAR, TACC2, UVRAG, ZNF616, FER, PEX14, PYGO1, CAMKK2, IPO11, ZNF189, SCFD1, URB1, KPNA1, TMEM45A, PLCXD2, SORL1, HLA-DPB1, IHO1, PTGR1, CASP8AP2, TTN, MAGI1, MAP3K14, KIF16B, MDGA2, CASP6, BEND7, ASL, TOGARAM2, KCNIP3, GRK3

Column: 13059_2026_4247_MOESM2_ESM.xlsx-Table_S38-Table_S38_Candidate_genes_under_long-term_balancing_selection_in_PA; 13059_2026_4247_MOESM2_ESM.xlsx-Table_S70-Table_S70_Candidate_genes_under_long-term_balancing_selection_in_PA_that_overlap_with_previous_studies
Genes (41): STK32B, CD109, HLA-DQB1, PAH, SVIL, RGS7, HLA-DPA1, SEMA5A, STON2, PRTFDC1, FSTL5, PTGER3, CENPV, OPCML, ITGAM, SNTG1, CSMD1, HLA-DPB1, CCDC3, MARCHF1, HLA-DQA1, SIRPB1, GABBR2, CNTNAP5, CTNNA3, FAM135B, CCDC179, CAMK1D, DIRAS2, CRYM, PSD3, SGCD, HPN, FSD1L, AFG1L, GPC6, ROBO2, SAMSN1, NELL1, TTC23, SNRPA1

Column: 13059_2026_4247_MOESM2_ESM.xlsx-Table_S39-Table_S39_Candidate_genes_under_long-term_balancing_selection_in_PP; 13059_2026_4247_MOESM2_ESM.xlsx-Table_S71-Table_S71_Candidate_genes_under_long-term_balancing_selection_in_PP_that_overlap_with_previous_studies
Genes (18): MANSC4, GPR137B, CCDC3, PCBD2, CNTN5, XKR3, ZNF248, HLA-DPB1, PLCL2, FER1L6, HLA-DPA1, TMEM132D, HLA-DQB1, PKHD1L1, LMNTD1, OR5B12, PGM2, BASP1

Column: 13059_2026_4247_MOESM2_ESM.xlsx-Table_S40-Table_S40_Candidate_genes_under_long-term_balancing_selection_in_GBB; 13059_2026_4247_MOESM2_ESM.xlsx-Table_S72-Table_S72_Candidate_genes_under_long-term_balancing_selection_in_GBB_that_overlap_with_previous_studies
Genes (21): USH2A, PRICKLE2, NELL1, CNTNAP2, RPH3A, OPCML, CSMD1, SEMA5A, UNC13C, GABRG3, ADAM18, EPHA6, CDH10, NTN4, CDH13, SGCG, HLA-DQA1, SLC39A12, PRKCA, CNTN5, HLA-DQB1

Column: 13059_2026_4247_MOESM2_ESM.xlsx-Table_S41-Table_S41_Candidate_genes_under_long-term_balancing_selection_in_GBG; 13059_2026_4247_MOESM2_ESM.xlsx-Table_S73-Table_S73_Candidate_genes_under_long-term_balancing_selection_in_GBG_that_overlap_with_previous_studies
Genes (16): SLC24A3, LRP1B, CNTNAP2, HLA-DQA1, LIPI, CLVS1, EPHA6, PHACTR1, SLC44A5, THSD7A, HDAC9, HLA-DQB1, NXPH1, PSD3, CSMD1, CNTN3

Column: 13059_2026_4247_MOESM2_ESM.xlsx-Table_S42-Table_S42_Candidate_genes_under_long-term_balancing_selection_in_GGG; 13059_2026_4247_MOESM2_ESM.xlsx-Table_S74-Table_S74_Candidate_genes_under_long-term_balancing_selection_in_GGG_that_overlap_with_previous_studies
Genes (28): DPP6, MYO3B, PPP2R2B, MYO18B, KCNAB1, GABRG3, DSCAM, COL19A1, CNTNAP5, MARCO, PSD3, REEP1, RSU1, HLA-DPA1, CNTN4, ITGA8, AGBL1, SPTA1, HLA-DQA1, NELL1, TRMU, HLA-DQB1, PAK5, ADCY8, SGCZ, UNC13C, PTPRT, CSMD1

Column: 13059_2026_4247_MOESM2_ESM.xlsx-Table_S44-Table_S44_Candidate_genes_under_long-term_balancing_selection_in_PTE; 13059_2026_4247_MOESM2_ESM.xlsx-Table_S76-Table_S76_Candidate_genes_under_long-term_balancing_selection_in_PTE_that_overlap_with_previous_studies
Genes (25): MTARC2, MYOM2, WWOX, CLSTN2, TMEM131L, FRMD4A, DLGAP1, GCSAML, CENPQ, HLA-DQB1, RGS20, DMRT3, BAALC, CDH13, TSPAN18, NELL2, TMTC2, LUZP2, ADAM18, ITGA8, SGCZ, POSTN, GAS7, CA12, EFCAB11

Column: 13059_2026_4247_MOESM2_ESM.xlsx-Table_S45-Table_S45_Candidate_genes_under_long-term_balancing_selection_in_PTS; 13059_2026_4247_MOESM2_ESM.xlsx-Table_S77-Table_S77_Candidate_genes_under_long-term_balancing_selection_in_PTS_that_overlap_with_previous_studies
Genes (42): ITPRID1, TUSC3, TMED3, NRXN3, FAM107B, CLN8, CDH13, BARD1, GLOD4, KANK1, PHOSPHO2-KLHL23, KHDRBS3, JAKMIP2, RAB3GAP2, CARD11, KDM4C, OPCML, CNTN3, ARMC9, NEDD4, HLA-DPB1, RYR3, SLC30A8, MYBPC1, ALDH5A1, ADAM18, TAF1A, PECR, ACP3, CELF2, PSD3, EVC2, RTKN2, CSMD1, LYPD6B, EPHB1, TMEM50A, BAALC, TCERG1L, LHFPL3, TMTC2, OSBPL3

Column: 13059_2026_4247_MOESM2_ESM.xlsx-Table_S46-Table_S46_Candidate_genes_under_long-term_balancing_selection_in_PTT; 13059_2026_4247_MOESM2_ESM.xlsx-Table_S78-Table_S78_Candidate_genes_under_long-term_balancing_selection_in_PTT_that_overlap_with_previous_studies
Genes (37): SLC22A3, PHOSPHO2-KLHL23, BNC2, ITGA8, TNFRSF8, RAB3GAP2, TUSC3, TMC5, TMTC2, HLA-DRA, GMDS, ACP3, BAALC, LUZP2, DLGAP2, ZNF793, LYPD6B, GALNT17, BCAT1, TECRL, HLA-DPB1, ZMAT3, HLA-DQB1, CSMD1, KLRD1, OPCML, ALDH5A1, PAX5, PDLIM3, LRMDA, SIDT1, TNFRSF11A, SLC30A8, ITPRID1, CCDC170, FAM171A1, MAGI1

Column: 13059_2026_4247_MOESM2_ESM.xlsx-Table_S47-Table_S47_Candidate_genes_under_long-term_balancing_selection_in_PTV; 13059_2026_4247_MOESM2_ESM.xlsx-Table_S79-Table_S79_Candidate_genes_under_long-term_balancing_selection_in_PTV_that_overlap_with_previous_studies
Genes (11): FERMT1, HLA-DQB1, CSMD1, TBC1D4, TM4SF4, TRAPPC9, LOXL2, PATJ, HLA-DPB1, EEPD1, TUSC3

Column: 13059_2026_4247_MOESM2_ESM.xlsx-Table_S81-Table_S81_Candidate_genes_under_recent_positive_selection_in_Gorilla_that_are_shared_within_species
Genes (54): CDH13, ZNF737, MAGI2, APOL3, ZSCAN5A, LRMDA, LPL, CTNNA2, C8orf34, OPCML, MYRIP, DPP10, ANO3, NAV3, FHIT, DSCAM, SORCS3, ZNF160, TSEN2, ARHGAP25, ZBTB16, FRMD4A, AFF3, PCDH15, GABRB1, TEK, FBXL3, VTI1A, PPM1H, SPOCK3, AUTS2, RBFOX1, KRTAP22-1, PROKR1, SPATS2, NKAIN3, SEMA3E, FN1, WWOX, HIRA, FTCDNL1, ADGRL3, HTR4, PLCB1, EYS, EYA4, PDE4D, COBLL1, CNTNAP2, TMIGD3, ERC2, CPE, PRKG1, KLF12
